Paper: PMC9065352
Source: Rummagene, which extracts columns of genes from supplementary tables. Genes are given as human symbols even where the study used another organism, and not in the table's order.

Column: fimmu-13-868813.nxml--Subtype
Genes (17): CXCL13 CD27 GZMK COL1A1 FOXP3 CD40LG TNC CCR7 FABP5 CD84 CD38 AICDA CD44 IL7R CD14 ITGAE GZMB
